Paper: PMC11060976
Gene lists read by software from the paper's tables and supplementary files (Rummagene). Names were converted to human gene symbols, whatever the organism studied; row order is not kept.

Column: 12964_2024_1559_MOESM10_ESM.docx-0-Symbol
Genes (95): ADAP1, ADIRF, AFF3, AKAP12, APOA1, ARHGAP24, ATOH8, ATP10A, ATP1A3, B4GALNT3, CACNG7, CERS4, CES1, CGB5, CGB8, CHRNB1, CHST15, CHST3, CLMN, CLU, CNTNAP2, COL20A1, COL6A3, CSF1, CTSD, CYFIP2, DOCK3, ENG, ENPP1, EPB41L3, FBXO47, FKBP5, FOXA1, FRMD3, GATA2, GFPT2, GLB1L3, GPC4, GPR17, GPR68, HR, HSPG2, ID1, ID2, ID3, INSYN2B, ITGB4, KLF2, KRT14, KRT81, LTBP1, MALL, MDFI, MDK, MERTK, MISP, MPRIP, MTUS1, MYBPH, MYO1F, MYO7B, NGFR, NOG, NOL4L, OSCAR, PAEP, PDGFRL, PDLIM1, PITPNM2, PKIB, PLCB2, PLEKHG4B, PLXNA2, PLXND1, PODXL, PXK, RHOBTB3, SACK1A, SCUBE3, SLC4A11, SMAD6, SMAD7, SMAD9, SPARC, SPN, SPNS2, SYTL2, TGFBI, TM7SF2, TMPRSS15, TNFRSF19, TRNP1, TTLL11, UNC5B, ZNF114
